Paper: PMC5745897
Gene lists read by software from the paper's tables and supplementary files (Rummagene). Names were converted to human gene symbols, whatever the organism studied; row order is not kept.

Column: 13039_2017_Article_351.nxml--Gene_symbol
Caption: The result was as follows: arr[GRCh37] **1**  OMIM morbid genes included in the deleted regionPTGDRPTGER2DDHD1BMP4GCH1TMEM260OTX2KIAA0586DACT1
Genes (9): BMP4 DACT1 DDHD1 GCH1 KIAA0586 OTX2 PTGDR PTGER2 TMEM260
